Gene lists read by software from the paper's tables and supplementary files (Rummagene). Names were converted to human gene symbols, whatever the organism studied; row order is not kept.

Genes (5): GSTZ1 NCOA7 CLCN6 CLCA2 TEX2
Column: oncotarget-07-59987.nxml--Gene_name
Caption: Among the 65 identified peaks, **2**  Proteins identified in MS/MSMAAICLCA2DJC14NCK5LCAPSDNCOA7RUVB2CLCN6TEX2

Paper: PMC5312364
